Paper: PMC10079670
Gene lists read by software from the paper's tables and supplementary files (Rummagene). Names were converted to human gene symbols, whatever the organism studied; row order is not kept.

Column: 41467_2023_37593_MOESM6_ESM.xlsx-copy_number-hgnc_symbol
Caption: copy number: 769. Full results are available at 10.6084/m9.figshare.21774746.v1. See also related Supplementary Data **3**  Supplementary Data 3
Genes (5): ADAR, CDKN2A, CDKN2B, LUC7L, SRRM2

Column: 41467_2023_37593_MOESM6_ESM.xlsx-gene_expression-hgnc_symbol
Caption: copy number: 769. Full results are available at 10.6084/m9.figshare.21774746.v1. See also related Supplementary Data **3**  Supplementary Data 3
Genes (9): ADAR, CDK6, CDKN2A, CDKN2B, LUC7L, PRKRA, RB1, SRRM2, TBXT

Column: 41467_2023_37593_MOESM11_ESM.xlsx-Fig_1c-hgnc_symbol; 41467_2023_37593_MOESM11_ESM.xlsx-Fig_2a-Nodes; 41467_2023_37593_MOESM11_ESM.xlsx-Fig_2b-Nodes
Genes (21): ADAR, AHR, ARNT, CDK6, DSCC1, EGFR, FANCM, HEATR3, IER3IP1, LUC7L2, OTUD5, PRKAR1A, PRKRA, PTPN11, SLC2A1, SLC7A5, SOX9, SRRM2, TBXT, UBIAD1, ZEB2

Column: 41467_2023_37593_MOESM11_ESM.xlsx-Fig_2a-Edges
Genes (8): AHR, ARNT, DSCC1, PRKRA, PTPN11, SRRM2, UBIAD1, ZEB2

Column: 41467_2023_37593_MOESM11_ESM.xlsx-Fig_2a-Unnamed_4
Genes (6): ADAR, ARNT, EGFR, FANCM, PRKRA, TBXT

Column: 41467_2023_37593_MOESM11_ESM.xlsx-Fig_2b-Unnamed_4
Genes (8): ARNT, EGFR, PRKAR1A, PTPN11, SLC2A1, SLC7A5, SOX9, ZEB2
